Paper: PMC9428752
Gene lists read by software from the paper's tables and supplementary files (Rummagene). Names were converted to human gene symbols, whatever the organism studied; row order is not kept.

Column: Table_4.xls-Table_S4-Unnamed_15
Caption: analyzed by mass spectrometry ( Figure 4A ). Among the putative binding proteins ( **Table S4**)  Click here for additional data file
Genes (15): ADAR BTN3A3 DHX15 DSG1 FGF2 HADHB HERC5 HNRNPUL1 HP1BP3 IGF2BP2 RCC2 S100A8 SERPINE1 SF3B2 SPRR2A
